Source: Rummagene, which extracts columns of genes from supplementary tables. Genes are given as human symbols even where the study used another organism, and not in the table's order.

Genes (7): F5, ATP5PF, F7, F3, F9, F8, F2
Column: polymers-14-01037.nxml--Batch
Caption: Various characteristics of grafted tamarind seed polymer is summarised in **Table 2**  Various evaluation data of grafted tamarind seed polymer [37]F1F2F3F4F5F6F7F8F9

Paper: PMC8914783
